Paper: PMC6000968 (part 1 of 2)
Gene lists read by software from the paper's tables and supplementary files (Rummagene). Names were converted to human gene symbols, whatever the organism studied; row order is not kept.

Column: 12864_2018_4804_MOESM14_ESM.xlsx-Sheet1-Unnamed_0
Caption: the significant PD-SNPs (n = 32) from the GWAS to define cis-haplotypes (Additional file **14**)  List of ORFs in LD with PD-GWAS top SNPs. (XLSX 15 kb)
Genes (125): ACMSD, ADAM15, ARHGAP27, ARHGEF2, ARL17A, ARL17B, ASH1L, ATPAF2, B3GALNT1, BAG3, BCKDK, BCL7C, BST1, CCDC62, CKS1B, CLK2, CRHR1, CTF1, DAP3, DCST1, DCST2, DCUN1D1, DDRGK1, DGKQ, DLG2, DPM3, DRC3, EFNA1, EFNA3, EFNA4, EFNA4-EFNA3, ENTREP3, FAM47E, FAM47E-STBD1, FBXL19, FDPS, FLAD1, GBA1, GCH1, GON4L, GPNMB, HCN3, HIP1R, HLA-DQA1, HLA-DQB1, HLA-DRB1, HLA-DRB5, HSD3B7, IGF2BP3, INPP5F, ITGA8, KANSL1, KAT8, KHDC4, KLHL7, KRTCAP2, LAMP3, LAMTOR2, LENEP, LRRC37A, LRRC37A2, LRRK2, LSM7, LZTS3, MALSU1, MAPT, MCCC1, MCMBP, MMP16, MSTO1, MTX1, MUC1, NMD3, NSF, NUCKS1, NUP42, ORAI3, PBXIP1, PKLR, PLEKHM1, PPM1L, PRSS53, PRSS8, PYGO2, RAB29, RAI1, RIT1, RIT2, RUSC1, RXFP4, SCAMP3, SEC23IP, SETD1A, SHC1, SIPA1L2, SLC26A1, SLC41A1, SLC50A1, SNCA, SPPL2B, SPPL2C, SPTSSB, SREBF1, SSR2, STBD1, STH, STK39, STX1B, STX4, SYT11, THBS3, TMEM163, TMEM175, TMEM229B, TOM1L2, TRIM46, UBQLN4, VKORC1, WDHD1, WNT3, YY1AP1, ZBED11, ZBTB7B, ZNF646, ZNF668

Column: 12864_2018_4804_MOESM14_ESM.xlsx-Sheet1-Unnamed_4
Caption: the significant PD-SNPs (n = 32) from the GWAS to define cis-haplotypes (Additional file **14**)  List of ORFs in LD with PD-GWAS top SNPs. (XLSX 15 kb)
Genes (81): ADAM15, ARL17A, ARL17B, ASH1L, BCKDK, BST1, CCDC62, CLK2, CRHR1, DAP3, DCST1, DCST2, DLG2, DPM3, EFNA1, EFNA3, EFNA4, EFNA4-EFNA3, ENTREP3, FAM47E, FAM47E-STBD1, FDPS, GBA1, GCH1, GON4L, GPNMB, HCN3, HLA-DQA1, HLA-DQB1, INPP5F, ITGA8, KANSL1, KAT8, KHDC4, KRTCAP2, LRRC37A, LRRC37A2, LRRK2, LZTS3, MAPT, MCCC1, MCMBP, MMP16, MSTO1, MTX1, MUC1, NMD3, NSF, NUP42, PKLR, PRSS53, PRSS8, RAB29, RAI1, RIT1, RIT2, RUSC1, SCAMP3, SEC23IP, SIPA1L2, SLC50A1, SPPL2C, SPTSSB, SREBF1, STBD1, STH, STK39, STX1B, STX4, SYT11, THBS3, TMEM175, TMEM229B, TRIM46, VKORC1, WDHD1, WNT3, YY1AP1, ZBTB7B, ZNF646, ZNF668

Column: 12864_2018_4804_MOESM16_ESM.xlsx-Sheet1-Unnamed_1
Caption: astrocytes almost equally share expression of the prioritized candidate genes (Additional files 15 and **16**)  Functions of newly prioritized candidate genes. (XLSX 15 kb)
Genes (17): ADAM15, ARHGEF2, BAG3, CLK2, DAP3, DCUN1D1, IGF2BP3, KAT8, MUC1, NSF, PPM1L, RUSC1, SCAMP3, SHC1, STX4, TOM1L2, ZBTB7B

Column: 12864_2018_4804_MOESM13_ESM.xlsx-PDnetwork_proteins_in_processes-waste
Caption: the list of proteins contributing to them in the complete PD-specific network (Additional file **13**)  List of PD network proteins responsible for the enrichment of the terms in Supplementary File 6. (XLSX 62 kb)
Genes (764): ABL1, ABL2, ABRAXAS2, ACIN1, ACTL6A, ADRB2, ADRM1, AGXT, AIMP2, AKT1, AMBRA1, AMFR, ANAPC10, ANAPC11, ANAPC4, ANAPC5, ANKZF1, ANXA5, APC, ARAF, ARIH1, ARIH2, ARRB1, ARRB2, ARRDC3, ARRDC4, ARSA, ASXL1, ATG10, ATG101, ATG12, ATG13, ATG14, ATG16L1, ATG3, ATG4C, ATG5, ATG7, ATG9A, ATM, ATP13A2, ATP6V1B2, ATP6V1G1, ATRAID, ATXN3, ATXN7, AUP1, AURKA, AURKB, AVPR2, AXIN1, BABAM1, BABAM2, BAD, BAG5, BAG6, BAP1, BBS7, BCAP31, BCL10, BCL2, BECN1, BFAR, BIRC2, BIRC3, BIRC5, BIRC6, BIRC7, BLMH, BLOC1S1, BMI1, BNIP3, BNIP3L, BRCA1, BRCC3, BTBD1, BTRC, BUB1B, CAND1, CAND2, CAPN1, CASP3, CAV1, CBFA2T3, CBL, CBLB, CBLC, CBLL1, CBX8, CCAR2, CCNB1, CCNB1IP1, CCNF, CD2AP, CDC20, CDC27, CDC34, CDC37, CDC42, CDCA3, CDK1, CDK2, CDK5, CDK5R1, CDK5RAP3, CDK9, CEBPA, CHFR, CLOCK, CLU, CNOT4, COMMD1, COP1, COPS3, COPS5, CRBN, CRNKL1, CSNK1A1, CSNK1D, CSNK1E, CSNK2A2, CTNNB1, CTSD, CTTN, CUL1, CUL2, CUL3, CUL4A, CUL4B, CUL5, CUL7, CUL9, CYLD, DAB2, DAB2IP, DAPK1, DAPK3, DAXX, DCAF1, DCAF11, DCAF13, DCAF16, DCAF4, DCAF6, DCAF7, DCUN1D1, DCUN1D2, DCUN1D3, DCUN1D4, DCUN1D5, DDB1, DDB2, DDIT3, DERL1, DERL2, DISC1, DNAJA1, DNAJA4, DNAJB1, DNAJB6, DNM1L, DTL, DTX3L, DVL1, DYNLL1, DZIP3, E4F1, EDEM1, EEF1A1, EEF1A2, EHMT2, EIF2AK4, EIF2S1, EIF3F, ELOB, ELOC, ENY2, EP300, ERCC8, ERLIN2, ERN1, EXOC4, EXOC7, EXOC8, FAF1, FAF2, FANCC, FANCI, FBH1, FBXL12, FBXL15, FBXL2, FBXL22, FBXL3, FBXL5, FBXL6, FBXL7, FBXL8, FBXO10, FBXO11, FBXO2, FBXO21, FBXO22, FBXO24, FBXO25, FBXO3, FBXO31, FBXO32, FBXO33, FBXO4, FBXO45, FBXO5, FBXO6, FBXO7, FBXO8, FBXO9, FBXW11, FBXW2, FBXW4, FBXW5, FBXW7, FBXW8, FEM1B, FEZ1, FEZ2, FIS1, FKBP1A, FOXO1, FUNDC1, FUNDC2, FYN, FZR1, GABARAPL1, GABARAPL2, GAN, GAPDH, GBA1, GFAP, GIPC1, GLMN, GNA12, GOLGA2, GPX1, GSK3A, GSK3B, GTPBP4, H3C1, HACE1, HAP1, HDAC6, HDAC8, HECTD1, HECW1, HERC1, HERC2, HERPUD1, HGS, HIF1A, HLTF, HMGB1, HSF1, HSP90AA1, HSP90AB1, HSP90B1, HSPA2, HSPA5, HSPA8, HSPB1, HSPBP1, HTRA2, HUWE1, IFI16, IFT20, ISG15, ITCH, ITPR1, JKAMP, JOSD1, KAT2A, KAT5, KAT8, KBTBD6, KBTBD7, KCNK3, KCNQ1, KCTD11, KCTD13, KDM1A, KDM2B, KDM4A, KDR, KEAP1, KLHL1, KLHL12, KLHL13, KLHL15, KLHL18, KLHL20, KLHL22, KLHL24, KLHL38, KLHL42, KLHL8, KLHL9, KRT15, LACRT, LAMP2, LARP1, LARP1B, LEO1, LIMK1, LMCD1, LMO7, LNX1, LONRF1, LRR1, LRRK2, LRSAM1, LTN1, MAD2L1, MAD2L2, MALT1, MAP1A, MAP1LC3A, MAP1LC3B, MAP1S, MAP2K1, MAP3K12, MAPK3, MAPK8, MAPT, MARCHF5, MARCHF6, MARCHF7, MARK2, MDH1, MDM2, MDM4, MED21, MED24, MED31, MED6, MED8, MFN1, MFN2, MIB1, MID2, MLST8, MTA1, MTCL1, MTOR, MUL1, MVB12A, MYCBP2, MYLK, NBR1, NDFIP1, NDFIP2, NEDD4, NEDD4L, NEDD8, NEFM, NFE2L2, NHLRC1, NKD2, NLRC4, NME2, NOD1, NPLOC4, NR1D1, NR2C2, NRBF2, NSFL1C, NUP93, OPTN, OTUB1, OTUB2, OTUD1, OTUD4, OTUD7B, OTULIN, PACS2, PAF1, PAFAH1B2, PARK7, PARP10, PAX6, PAXIP1, PBK, PCBP2, PCGF1, PEDS1, PELI1, PELI2, PELI3, PER2, PFKP, PHC1, PIAS1, PIK3C2B, PIK3C3, PIK3CB, PIK3R2, PIK3R4, PIM2, PIN1, PINK1, PINX1, PIP4K2C, PJA2, PKD1, PLK1, PLK2, PML, POMP, PPP2CB, PPP2R5C, PRICKLE1, PRKAA1, PRKAA2, PRKAB1, PRKAB2, PRKACA, PRKAG1, PRKAG2, PRKCE, PRKN, PRMT3, PRPF19, PSEN1, PSMA1, PSMA2, PSMA3, PSMA4, PSMA5, PSMA7, PSMB1, PSMB10, PSMB2, PSMB3, PSMB4, PSMB5, PSMB7, PSMB8, PSMB9, PSMC1, PSMC2, PSMC3, PSMC4, PSMC5, PSMC6, PSMD1, PSMD10, PSMD11, PSMD12, PSMD13, PSMD14, PSMD2, PSMD3, PSMD4, PSMD5, PSMD6, PSMD7, PSMD8, PSMD9, PSME1, PSME3, PSME4, PSMF1, PSMG1, PSMG2, PTEN, PTK2, PTK2B, PTPN22, PTPN23, PYCARD, RAB40B, RAB7A, RACK1, RAD23A, RAD23B, RALB, RASSF5, RBBP6, RBCK1, RBX1, RCHY1, RFFL, RFWD3, RHEB, RING1, RIPK2, RLIM, RNF10, RNF103, RNF11, RNF111, RNF114, RNF115, RNF122, RNF125, RNF126, RNF13, RNF130, RNF14, RNF144A, RNF144B, RNF168, RNF181, RNF182, RNF185, RNF19A, RNF19B, RNF2, RNF20, RNF216, RNF25, RNF31, RNF34, RNF38, RNF4, RNF41, RNF43, RNF5, RNF6, RNF7, RNF8, RPL28, RPS27A, RPS3, RPTOR, RUBCN, RUSC1, RUVBL1, RYBP, S100A8, S100A9, SASH1, SCFD1, SEC61B, SEL1L, SELENOS, SENP2, SEPTIN4, SESN2, SGTA, SH3BP4, SH3GLB1, SH3RF1, SH3RF2, SHARPIN, SHMT2, SIAH1, SIAH2, SIRT1, SIRT2, SKP1, SKP2, SMAD7, SMARCC1, SMURF1, SMURF2, SNAPIN, SNCA, SNCAIP, SNRNP70, SNRPB, SNRPD1, SNRPF, SOCS1, SOCS3, SOCS4, SOCS5, SPHK1, SPOP, SPRTN, SQSTM1, SREBF2, STAM, STAMBP, STAT2, STK11, STOM, STUB1, SUMO1, SUMO2, SUPT20H, SUPT5H, SUZ12, SVIP, SYVN1, TAB2, TAB3, TAF1, TAF9, TBC1D25, TBC1D5, TBC1D7, TBK1, TBL1XR1, TGFB1I1, TGFBR1, TICAM1, TLK2, TMF1, TNFAIP1, TNFAIP3, TNIK, TNKS, TNKS2, TOLLIP, TOM1L1, TOMM20, TOMM40, TOMM70, TOPORS, TOR1A, TP53, TRAF2, TRAF3, TRAF4, TRAF5, TRAF6, TRAIP, TRIB3, TRIM11, TRIM13, TRIM17, TRIM21, TRIM23, TRIM24, TRIM25, TRIM27, TRIM28, TRIM31, TRIM32, TRIM38, TRIM39, TRIM41, TRIM5, TRIM56, TRIM63, TRIM8, TRIP12, TRPC4AP, TRRAP, TSC1, TSG101, TTC3, TXLNA, U2AF1, UBA1, UBA6, UBA7, UBAC1, UBE2D1, UBE2D2, UBE2D3, UBE2E1, UBE2E2, UBE2E3, UBE2G1, UBE2G2, UBE2I, UBE2J1, UBE2J2, UBE2K, UBE2L3, UBE2L6, UBE2M, UBE2N, UBE2Q1, UBE2S, UBE2V1, UBE2V2, UBE2W, UBE3A, UBE3B, UBE3C, UBE4B, UBOX5, UBQLN1, UBQLN2, UBR1, UBR4, UBR5, UBR7, UBXN1, UBXN11, UBXN2A, UBXN4, UBXN8, UCHL1, UCHL3, UCHL5, UFD1, UHRF1, UHRF2, UIMC1, ULK1, ULK3, UNKL, USP1, USP10, USP11, USP12, USP13, USP14, USP15, USP17L2, USP18, USP19, USP2, USP20, USP21, USP22, USP25, USP32, USP33, USP38, USP39, USP4, USP43, USP45, USP46, USP47, USP49, USP50, USP53, USP54, USP6, USP7, USP8, USP9X, UVRAG, VCP, VCPIP1, VDAC1, VHL, VPS26A, VPS28, VPS35, VPS4A, VPS4B, WAC, WBP11, WDFY3, WDR48, WWP1, WWP2, WWTR1, XIAP, YOD1, ZBTB16, ZBTB17, ZC3H12A, ZC3HC1, ZFYVE1, ZNRF1, ZNRF2, ZNRF3, ZRANB1, ZYG11B

Column: 12864_2018_4804_MOESM13_ESM.xlsx-PDnetwork_proteins_in_processes-cell_death
Genes (374): ABL1, ACVR1B, AIFM1, AKT1, ANP32B, APAF1, APPL1, AR, ARHGEF2, ARRB1, ARRB2, ATF2, ATF3, ATG3, ATM, AVP, BAD, BAG3, BAG5, BAG6, BAK1, BAX, BCAP31, BCL10, BCL2, BCL2A1, BCL2L1, BCL2L11, BCL2L2, BCL3, BCLAF1, BID, BIK, BIRC2, BIRC3, BIRC5, BIRC6, BIRC7, BLOC1S2, BNIP3, BNIP3L, BRCA1, BRCA2, BTK, CAMK2A, CARD8, CASP10, CASP2, CASP3, CASP4, CASP7, CASP8, CASP8AP2, CASP9, CAV1, CCAR2, CCK, CCN2, CD27, CD40, CD74, CDKN1A, CDKN1B, CEBPB, CFLAR, CHEK2, CIB1, CLU, CRADD, CRYAB, CSNK2A1, CTNNA1, CTNNB1, CTTN, CUL1, CUL2, CUL3, CUL4A, CUL5, CXCL12, CYCS, CYLD, DAB2IP, DAP3, DAPK1, DAPK3, DAXX, DCC, DDIT3, DDIT4, DDX3X, DDX47, DDX5, DEDD, DEDD2, DIABLO, DNAJB6, DNM1L, DYNLL1, DYRK2, E2F1, EDA2R, EGLN3, EP300, EPHA2, ERBB3, ERBB4, ERN1, ERO1A, ERP29, EYA1, F2R, FADD, FAF1, FAM162A, FAS, FASLG, FBH1, FBXW7, FEM1B, FGFR1, FGFR3, FIS1, FOXO3, FYN, GATA1, GPX1, GSK3A, GSK3B, GSN, GSTP1, GZMB, HELLS, HERPUD1, HIC1, HIF1A, HIP1, HIPK1, HIPK2, HMGB1, HMGB2, HNRNPK, HSF1, HSPB1, HSPD1, HSPH1, HTRA2, HTT, HYOU1, IFI16, IFT57, IGBP1, IKBKE, IL1B, IL2, ING2, ITGAV, ITPR1, JAK2, JUN, KDM1A, KLF4, KRT18, KRT8, LCK, LGALS3, LGALS9, LMNA, LRRK2, LTBR, MADD, MAGED1, MAP2K5, MAP3K5, MAPK7, MAPK8, MAPK8IP1, MAPK9, MCL1, MDM2, MELK, MKNK2, MOAP1, MUC1, MUL1, MYBBP1A, MYC, NBN, NCK1, NDUFS3, NF1, NFATC4, NFE2L2, NGFR, NHERF1, NLRC4, NLRP12, NLRP2, NLRP3, NOC2L, NOD1, NOL3, NONO, NOS3, NR4A1, OPA1, P4HB, PAK2, PAK5, PARK7, PARP1, PAWR, PAX2, PDCD10, PDCD2, PDCD5, PDCD6, PDIA3, PDPK1, PEA15, PELI3, PIAS4, PIDD1, PIK3R1, PINK1, PML, PPARD, PPARG, PPP1CA, PPP1R13B, PPP1R15A, PPP2CB, PPP2R1A, PPP2R1B, PPP3R1, PRDX3, PRDX5, PRKCA, PRKCD, PRKDC, PRKN, PSEN1, PSMD10, PSME3, PTEN, PTPN2, PYCARD, RACK1, RAD9A, RAF1, RBCK1, RELA, REST, RET, RFFL, RHOT1, RHOT2, RIPK1, RIPK3, RNF34, RNF41, RPS3, RPS6KA1, RPS6KA3, RPS6KB1, S100A8, S100A9, SART1, SELENOS, SEPTIN4, SERINC3, SFN, SFPQ, SH3GLB1, SH3RF1, SIAH1, SIAH2, SIRT1, SIVA1, SKIL, SLC25A4, SLC25A5, SMAD3, SNAI1, SNAI2, SNCA, SNW1, SOD1, SOD2, SOX2, SP100, SPN, SRC, STK11, STK24, STK25, STK3, STK4, STRADB, STX4, SYVN1, TAF9, TAF9B, TCF7L2, TERT, TFDP1, TFPT, TGFB1, TGFB2, TGFBR1, THEM4, TICAM1, TICAM2, TIMM50, TLR3, TM2D1, TMEM102, TMEM109, TNF, TNFAIP3, TNFRSF10A, TNFRSF10B, TNFRSF11A, TNFRSF12A, TNFRSF18, TNFRSF1A, TNFRSF1B, TNFRSF21, TNFRSF25, TNFRSF4, TNFRSF8, TNFRSF9, TNFSF10, TNFSF12, TNFSF14, TOPORS, TP53, TP53BP2, TP63, TP73, TPD52L1, TPT1, TRADD, TRAF1, TRAF2, TRAP1, TRIB3, TRIM32, TRIM39, TXNDC12, UBE2K, UBE4B, UBQLN1, UNC5B, USP47, VCP, VDAC2, VEGFA, WNT3A, WWOX, XIAP, YAP1, YBX3, YWHAB, YWHAE, YWHAG, YWHAH, YWHAQ, YWHAZ, ZC3HC1, ZMAT3, ZMAT4, ZMYND11, ZNF622

Column: 12864_2018_4804_MOESM13_ESM.xlsx-PDnetwork_proteins_in_processes-immune
Genes (679): ABCA1, ABI1, ABL1, ACE2, ACSL4, ACTB, ACTG1, ACTN4, ACTR3, ADAM17, ADAM9, ADAR, AFAP1L2, AGER, AGO1, AGO3, AICDA, AIM2, AJUBA, AKAP13, AKAP8, AKIP1, AKT1, ALK, ANXA1, APLF, APOA1, APOB, ARHGEF2, ARPC1B, ARPC3, ARPC4, ARRB1, ARRB2, ATF2, ATM, AVPR2, AXL, BAD, BAG4, BAIAP2, BAX, BBS2, BBS4, BCAR1, BCL10, BCL11B, BCL2, BCL2L1, BCL3, BCL6, BIRC2, BIRC3, BRCA1, BTK, BTRC, C1QBP, CALM1, CALR, CAMK2A, CAMK2D, CAMK2G, CARD10, CARD11, CARD8, CARD9, CASP10, CASP3, CASP8, CAV1, CCL26, CD2, CD27, CD2AP, CD36, CD3D, CD4, CD40, CD40LG, CD74, CDC34, CDC37, CDC42, CDC5L, CDK9, CEBPA, CEBPB, CFLAR, CHRNA7, CHUK, CIB1, CIITA, CITED1, CLEC7A, CLIP3, CLU, COL1A1, COPS8, CORO1A, CPNE1, CREB1, CREBBP, CRK, CRYBA1, CSF2RB, CSK, CSNK2B, CTLA4, CTNNB1, CTSB, CUEDC2, CUL1, CXCL12, CXCL8, CXCR2, CXCR4, CXCR5, CYBB, CYFIP1, CYFIP2, CYLD, DAB2IP, DAPK1, DAPK3, DCAF1, DCLRE1C, DDIT3, DDX3X, DDX41, DHX36, DHX58, DHX9, DLG1, DOCK1, DRD2, DUSP22, DUSP3, ECT2, EDA2R, EDARADD, EEF1D, EGR1, EIF2AK2, ELMO1, ENDOG, EP300, EPHA2, EPRS1, ERC1, ERRFI1, ESR1, ETS1, ETV3, EXO1, EZR, F11R, F2R, FABP4, FADD, FAF1, FASLG, FASN, FBXW11, FCER2, FER, FGFR1, FGR, FKBP1A, FLNA, FLOT1, FLT3, FLT4, FN1, FOS, FOXO3, FOXP3, FYB1, FYN, G3BP2, GAB1, GAB2, GAPDH, GATA3, GBA1, GCH1, GFI1, GJA1, GLMN, GP1BA, GRB2, GREM1, GSK3A, GSK3B, GSTP1, HCK, HDAC1, HDAC2, HDAC4, HDAC7, HIF1A, HIPK1, HMGB1, HMGB2, HSF1, HSP90AA1, HSP90AB1, HSP90B1, HSPA5, HSPB1, HSPD1, HTRA2, ICAM2, ICAM3, IFI16, IFI30, IFIH1, IFIT1, IFIT3, IFITM3, IFNAR1, IFNAR2, IFT54, IGBP1, IGF2BP1, IGF2BP3, IKBKB, IKBKE, IKBKG, IL15, IL17RA, IL1B, IL1R1, IL2, IL7R, IMPDH2, INPP5D, INPP5K, IP6K2, IQGAP1, IRAK1, IRAK2, IRAK3, IRAK4, IRF1, IRF2, IRF3, IRF4, IRF7, IRF8, ISG15, ISL1, ITCH, ITGA4, ITGB2, ITK, JAK1, JAK2, JAK3, JUN, JUND, KAT2A, KAT5, KCNN4, KEAP1, KIR2DL1, KIT, KLF4, KLHL20, KRAS, KRT18, KRT8, LAT, LCK, LCP2, LGALS1, LGALS3, LGALS9, LGMN, LIG4, LIMK1, LITAF, LPXN, LTBR, LURAP1, LYN, MADD, MALT1, MAP2K4, MAP2K5, MAP2K6, MAP2K7, MAP3K1, MAP3K14, MAP3K3, MAP3K5, MAP3K7, MAP4K3, MAPK1, MAPK10, MAPK13, MAPK14, MAPK3, MAPK7, MAPK8, MAPK9, MAPKAPK2, MAPKAPK3, MAST2, MAVS, MCL1, MCM2, MID1, MID2, MIER1, MKKS, MME, MRE11, MST1R, MUL1, MX1, MYC, MYD88, MYO10, MYO1C, NBN, NCK1, NCKAP1, NCKIPSD, NDFIP1, NDFIP2, NEK6, NFATC1, NFATC2, NFATC4, NFE2L2, NFKB1, NFKB2, NFKBIA, NGFR, NKIRAS1, NLRC4, NLRP12, NLRP2, NLRP3, NLRX1, NOD1, NOD2, NOL3, NOS2, NOTCH1, NR1D1, NSD2, NUMBL, NUP62, OAS2, OPTN, OTUB1, OTUD7B, OTULIN, PAFAH1B1, PAG1, PAK1, PAK2, PAK3, PALM3, PARK7, PAWR, PAXIP1, PCBP2, PCK1, PDE4D, PDPK1, PELI1, PELI2, PELI3, PHB1, PIAS1, PIAS4, PIK3AP1, PIK3C3, PIK3CB, PIK3CG, PIK3R1, PIK3R2, PIK3R4, PIM2, PIN1, PINK1, PKN1, PLCG1, PLCL2, PLD2, PLK2, PLSCR1, PML, PNPT1, POLR1C, POLR2E, POLR2K, PPARG, PPBP, PPM1A, PPM1B, PPP3CA, PPP3R1, PPP4C, PPP5C, PRDX1, PRDX4, PRKACA, PRKACB, PRKCA, PRKCB, PRKCD, PRKCE, PRKCI, PRKCQ, PRKCZ, PRKD1, PRKDC, PRKN, PRNP, PRPF8, PSEN1, PSMA1, PSMA2, PSMA3, PSMA4, PSMA5, PSMA7, PSMB1, PSMB10, PSMB2, PSMB3, PSMB4, PSMB5, PSMB7, PSMB8, PSMB9, PSMC1, PSMC2, PSMC3, PSMC4, PSMC5, PSMC6, PSMD1, PSMD10, PSMD11, PSMD12, PSMD13, PSMD14, PSMD2, PSMD3, PSMD4, PSMD5, PSMD6, PSMD7, PSMD8, PSMD9, PSME1, PSME3, PSME4, PSMF1, PTAFR, PTEN, PTGS2, PTK2, PTK2B, PTPN11, PTPN2, PTPN22, PTPN6, PTPRJ, PUM1, PYCARD, RABGEF1, RAC1, RACK1, RAF1, RARA, RASSF2, RBCK1, RBMX, RBPJ, REL, RELA, RELB, RFFL, RGCC, RHOA, RIPK1, RIPK2, RIPK3, RNF168, RNF216, RNF31, RNF8, ROCK1, RORA, RPL13A, RPL3, RPLP0, RPS27A, RPS3, RPS6KA3, RPS6KA4, RPS6KA5, RPS6KB1, RUNX1, S100A8, S100A9, S100B, SAMHD1, SASH1, SCGB1A1, SEC61A1, SEH1L, SELENOS, SELPLG, SHARPIN, SHB, SHC1, SHMT2, SIGIRR, SIRT1, SKAP1, SKAP2, SKIL, SKP1, SMAD3, SMAD4, SNAI2, SNCA, SNRNP70, SOCS1, SOCS3, SOCS4, SOCS5, SOD1, SOS1, SP100, SPG21, SPHK1, SPN, SPTBN1, SQSTM1, SRC, SRF, STAP1, STAR, STAT1, STAT2, STAT3, STAT5A, STAT6, STK11, STOML2, SUMO1, SYK, SYNCRIP, SYNJ1, SYT11, TAB1, TAB2, TAB3, TAF9, TANK, TAX1BP1, TBK1, TCF3, TEC, TFG, TGFB1, TGFB2, TGM2, TICAM1, TICAM2, TIFA, TIMP2, TIRAP, TLE1, TLE5, TLR3, TMEM102, TMF1, TNF, TNFAIP3, TNFRSF10A, TNFRSF10B, TNFRSF11A, TNFRSF12A, TNFRSF13B, TNFRSF18, TNFRSF1A, TNFRSF1B, TNFRSF21, TNFRSF25, TNFRSF4, TNFRSF8, TNFRSF9, TNFSF10, TNFSF12, TNFSF14, TNIP1, TNIP2, TPR, TRADD, TRAF1, TRAF2, TRAF3, TRAF3IP2, TRAF4, TRAF5, TRAF6, TRAIP, TRIM13, TRIM21, TRIM25, TRIM27, TRIM31, TRIM32, TRIM38, TRIM40, TRIM5, TRIM56, TRIM63, TRIM8, TRPV1, TRPV4, TUBA1B, TWIST1, TYK2, TYRO3, UBA3, UBA7, UBASH3A, UBE2D1, UBE2D2, UBE2D3, UBE2G2, UBE2I, UBE2J1, UBE2K, UBE2L6, UBE2M, UBE2N, UBE2V1, UBQLN1, UNG, UPF1, USP17L2, USP18, VAPA, VAV1, VAV3, VCAM1, VRK2, WAS, WASF2, WASL, WIPF1, WIPF2, WNT3A, XAF1, XIAP, XRCC5, XRCC6, YBX3, YES1, YTHDC2, YY1, ZAP70, ZBP1, ZC3H12A, ZDHHC17, ZFAND6, ZFPM1, ZMYND11, ZNF675

Column: 12864_2018_4804_MOESM13_ESM.xlsx-PDnetwork_proteins_in_processes-stress
Genes (769): AARS1, ABCA1, ABL1, ABL2, ACACA, ACTC1, ACTN2, ACTN4, ADAM17, ADAM9, ADCY9, ADH5, ADNP, ADPRS, AGER, AGTR1, AGTRAP, AGXT, AICDA, AIFM1, AJUBA, AKAP8, AKR1C1, AKT1, AKT2, ALS2, AMFR, ANKZF1, ANXA1, APAF1, APEX1, APOB, APOE, APP, APPL1, APRT, APTX, ARFGAP1, ARHGEF2, ARNT2, ARRB1, ARRB2, ARSA, ASXL1, ATF2, ATF3, ATF6, ATG10, ATG3, ATG7, ATM, ATP13A2, ATP6V1B2, ATP6V1G1, ATXN3, AUP1, AVP, AVPR2, AXL, BAD, BAG5, BAG6, BAIAP2, BAK1, BAX, BCAP31, BCAR1, BCL2, BCL2A1, BCL2L1, BCL2L11, BCR, BECN1, BFAR, BID, BIK, BIRC2, BIRC5, BLM, BLOC1S2, BNIP3, BNIP3L, BRAF, BRCA1, BTG2, BTK, C2CD5, CACYBP, CALR, CAMK2A, CAMK2D, CAPN2, CARD9, CARM1, CASP3, CASP4, CASP8, CASP9, CAT, CAV1, CBFA2T3, CBL, CBX8, CCAR2, CCK, CCN2, CCNA2, CCNB1, CCND1, CCS, CD27, CD36, CD4, CD40, CDC5L, CDH1, CDK1, CDK16, CDK2, CDK4, CDK5, CDK5R1, CDK5RAP3, CDKN1A, CDKN1B, CEBPB, CERT1, CFTR, CHEK2, CHRNA7, CHUK, CITED1, CLEC7A, CLK2, CLU, CNP, COL1A1, COL1A2, COMT, COPS5, CPS1, CREB1, CREBBP, CREM, CRYAB, CRYGD, CSF2RB, CSK, CTDSP2, CTNNA1, CTNNB1, CUL2, CUL7, CXCL12, CXCL8, CXCR4, CYBB, CYCS, CYGB, DAB2IP, DAG1, DCTN1, DDIT3, DDIT4, DDX18, DENND4C, DERL1, DERL2, DGAT2, DIABLO, DKK1, DMAP1, DMTN, DNM1L, DNM2, DNMT1, DNMT3A, DNMT3B, DRD2, DUSP1, DUSP10, DYNLL1, E2F1, ECT2, EDEM1, EDNRA, EEF1B2, EEF2, EFTUD2, EGFR, EGLN1, EGLN2, EGLN3, EGR1, EHMT2, EIF2AK2, EIF2AK4, EIF2B5, EIF2S1, EIF4EBP1, EIF6, ELK1, ELOB, ELOC, ENDOG, ENPP1, ENSA, ENY2, EP300, EPS8, ERBB4, ERCC3, ERCC8, ERLIN2, ERN1, ERO1A, ERP29, ERP44, ERRFI1, ESR1, ETS1, EZH2, EZR, F2R, FAF2, FAM162A, FANCD2, FAS, FASLG, FBXO2, FBXO32, FBXO6, FBXW7, FER, FIS1, FLOT1, FOS, FOXA1, FOXO1, FOXO3, FOXO4, FUNDC1, FYN, G6PD, GAB1, GATA3, GBA1, GCH1, GDAP1, GET3, GFI1, GJA1, GLP1R, GNAI2, GNB1, GNGT1, GNPAT, GOSR2, GPR21, GPR37, GPX1, GRB10, GRB2, GRIN2A, GRIN2B, GRK2, GSK3A, GSK3B, GSTP1, GZMB, HADH, HADHA, HCK, HDAC1, HDAC2, HDAC5, HDAC6, HDAC9, HDGF, HERPUD1, HIF1A, HIF1AN, HIPK2, HMGB2, HMOX2, HNF1A, HNRNPA0, HNRNPD, HNRNPU, HOMER2, HP1BP3, HSF1, HSP90AA1, HSP90AB1, HSP90B1, HSPA5, HSPB1, HSPD1, HSPH1, HTRA2, HYOU1, ID1, IFNAR1, IGF1R, IGF2R, IL15, IL1B, IL2, INPP5K, INPPL1, INSR, IPO5, IQGAP1, IRAK1, IRAK2, IRAK3, IRF3, IRF8, IRS1, IRS2, IRS4, ITPR1, JAK2, JAK3, JKAMP, JUN, JUND, JUP, KALRN, KANK2, KAT2B, KAT5, KCNK3, KCNQ1, KDM1A, KIF5B, KLF1, KLF10, KLF11, KLF4, KLF5, KPNA4, KRT1, KRT8, LACRT, LDHA, LGALS1, LGALS9, LITAF, LMNA, LRP11, LRP6, LRRK2, LTBR, LYN, MAP2K4, MAP2K6, MAP3K5, MAP4K4, MAPK1, MAPK14, MAPK3, MAPK7, MAPK8, MAPKAPK2, MAPKAPK3, MARCHF6, MAX, MBD1, MBD2, MBD3, MBD4, MBTPS1, MCL1, MDM2, MDM4, MECP2, MELK, MEN1, MMP2, MOAP1, MSN, MSX2, MTA1, MTOR, MUC1, MUL1, MYC, MYD88, MYO1C, MYOCD, MYOD1, NASP, NCK1, NCOA1, NCOA3, NCOR2, NDRG1, NEFL, NF1, NFE2L1, NFE2L2, NFKB1, NFKB2, NFKBIA, NFKBIB, NGFR, NIBAN1, NLRP3, NME2, NOD1, NOD2, NOL3, NONO, NOS1, NOS2, NOS3, NOTCH1, NPLOC4, NQO1, NR0B2, NR1D1, NR2F2, NR4A1, NRBF2, NRIP1, NTRK1, NTRK2, OPA1, OPRK1, OPRM1, OSBPL8, P4HB, PAF1, PAK1, PALM3, PARK7, PARP1, PAWR, PAX2, PCK1, PCNA, PCSK9, PDCD10, PDCD5, PDE3A, PDE4D, PDGFB, PDGFRB, PDIA3, PDIA4, PDIA6, PDPK1, PELI1, PFKFB2, PFKL, PICK1, PIK3C2A, PIK3C3, PIK3CG, PIK3R1, PIK3R2, PIK3R3, PIM1, PINK1, PLOD1, PLSCR3, PML, PNKP, PNPT1, POLR2A, PPARA, PPARD, PPARG, PPBP, PPP1R13B, PPP1R15A, PPP1R15B, PPP1R9B, PPP2CB, PPP3CA, PPP3R1, PPP5C, PRDM1, PRDX1, PRDX2, PRDX3, PRDX5, PRDX6, PRKAA1, PRKAA2, PRKACA, PRKACB, PRKAR1A, PRKAR1B, PRKAR2A, PRKAR2B, PRKCA, PRKCB, PRKCD, PRKCE, PRKCI, PRKCQ, PRKCZ, PRKD1, PRKDC, PRKN, PRNP, PRPF8, PSEN1, PSEN2, PSMB5, PSMC1, PSMC2, PSMC3, PSMC4, PSMC5, PSMC6, PSMD10, PSMD14, PTAFR, PTEN, PTGS2, PTK2, PTK2B, PTPN11, PTPN2, PTPN22, PTPRA, PXN, PYCARD, PYCR1, PYCR2, RAB10, RAB11B, RAB11FIP2, RAB11FIP5, RACK1, RAD51, RAD52, RAF1, RANGAP1, RAP1A, RAP1B, RAPGEF1, RAPGEF2, RAPGEF3, RARA, RBBP4, RBBP8, RBPJ, RBX1, RELA, RET, RGCC, RGS10, RGS14, RHOT1, RHOT2, RIPK2, RNF103, RNF185, RNF5, RORA, RPL10A, RPLP0, RPS27A, RPS3, RPS6KA2, RPS6KA3, RPS6KB1, RPTOR, RUVBL2, RXRA, RYR2, S100A8, S100B, SASH1, SCAMP3, SCFD1, SCGB1A1, SDC1, SEC61A1, SEC61A2, SEC61B, SEL1L, SELENOS, SERINC3, SERP1, SESN2, SETDB1, SFN, SFPQ, SGTA, SH3BP4, SH3GLB1, SHC1, SIGIRR, SIK2, SIN3A, SIPA1, SIRT1, SIRT2, SIRT4, SLC14A2, SLC1A2, SLC25A4, SLC25A5, SLC2A4, SLC6A3, SLC6A4, SLC9A1, SMAD2, SMAD3, SMAD4, SMARCA4, SMARCB1, SMARCC1, SMO, SMPD1, SMYD3, SNAI2, SNCA, SNRNP70, SNW1, SOCS1, SOCS3, SOD1, SOD2, SORBS1, SOS1, SP1, SPI1, SRC, SRF, SRI, SRPRB, SRSF2, SRSF6, SSH1, STAP1, STAR, STAT1, STAT3, STAT5A, STAT6, STAU1, STK24, STK25, STK26, STRN3, STUB1, STX4, STXBP3, SVIP, SYNJ1, SYVN1, TARDBP, TBC1D4, TBXA2R, TCF7L2, TEK, TERT, TFDP1, TGFB1, TGFB2, TGFBR1, TGFBR2, TH, THEM4, TIAM1, TICAM1, TICAM2, TIMM50, TIRAP, TLN1, TMEM102, TMEM33, TNF, TNFAIP3, TNFRSF10A, TNFRSF10B, TNFRSF11A, TNFRSF18, TNFRSF1A, TNFRSF1B, TNFRSF21, TNFRSF25, TNFRSF4, TNFRSF8, TNFRSF9, TNFSF10, TNIP2, TOR1A, TP53, TP53BP2, TP63, TP73, TRAF2, TRAF6, TRAP1, TRIB3, TRIM13, TRIM24, TRIM25, TRIM5, TRPC6, TRPV1, TRPV4, TSC1, TSC2, TSPYL2, TWIST1, TWNK, TXN, TXNDC12, TXNDC5, TXNIP, TXNL1, TXNRD2, UBA5, UBE2D1, UBE2D2, UBE2D3, UBE2G2, UBE2J1, UBE2J2, UBE2K, UBE4B, UBQLN1, UBQLN2, UBR1, UBXN1, UBXN4, UBXN8, UCP3, UFD1, UPF1, USF1, USP13, USP14, USP19, USP25, USP46, VAMP2, VAPB, VCAM1, VCP, VEGFA, VHL, VRK2, WNT3A, WRN, WT1, XRCC5, YAP1, YES1, YIF1A, YOD1, YWHAB, YWHAE, YWHAG, YWHAH, YWHAQ, YWHAZ, ZBTB17, ZC3H12A, ZNF622, ZNF703

Column: 12864_2018_4804_MOESM13_ESM.xlsx-PDnetwork_proteins_in_processes-signaling
Genes (505): ABL1, ACTN2, ADAM17, ADAM9, ADRB2, AFAP1L2, AGER, AJUBA, AKAP13, AKT1, ALK, AP2A1, AP2A2, AP2B1, AP2M1, APOE, APP, AR, ARAF, ARAP1, ARF4, ARHGEF5, ARHGEF6, ARHGEF7, ARRB1, ARRB2, ATF3, AVP, AVPI1, AXIN1, BCAR1, BCL10, BIRC2, BIRC3, BIRC7, BNIP2, BRAF, BTK, BTRC, CALM1, CAMK2A, CAMK2D, CAMK2G, CAMKK2, CARD9, CASP8, CAV1, CBL, CBLC, CCL26, CCN2, CD27, CD36, CD40, CD40LG, CD74, CDC37, CDC42, CDC42EP5, CDK1, CDK10, CDK5RAP3, CDON, CHRNA7, CHUK, CIB1, CLTA, COPS5, CRK, CRKL, CRYAB, CRYBA1, CSF2RB, CSK, CTNNB1, CTSB, CUL1, CUL3, CUL5, CXCR4, DAB2IP, DAG1, DAXX, DLG1, DLG4, DMD, DNAJA1, DOK1, DRD2, DTNBP1, DUSP1, DUSP10, DUSP16, DUSP19, DUSP22, DUSP3, DUSP4, DUSP5, DUSP6, DUSP7, DUSP8, DUSP9, DVL2, DVL3, EDA2R, EGFR, EIF2AK2, EIF3A, EPHA2, EPHA4, EPHB1, EPN1, EPS15, EPS8, ERBB2, ERBB3, ERBB4, ERN1, ERP29, ERRFI1, ESR1, EZH2, EZR, F2R, FADD, FAS, FASLG, FBLN1, FBXW11, FBXW7, FER, FES, FGF1, FGF2, FGFR1, FGFR2, FGFR3, FLOT1, FLT1, FLT3, FLT4, FN1, FOXO1, FRS3, FSHR, FYN, FZD8, GAB1, GADD45A, GADD45B, GADD45G, GAREM1, GBA1, GFI1, GNAI2, GPR37, GPS1, GRB2, GRB7, GRIK2, GRIN2A, GRIN2B, GSTP1, HAP1, HDAC3, HGS, HIPK2, HMGB1, HSP90AA1, HSP90B1, HSPD1, HSPH1, ID1, IGBP1, IGF1R, IGFBP3, IKBKB, IKBKE, IKBKG, IL1B, IL2, ILK, INPP5K, INSR, IQGAP1, IRAK1, IRAK2, IRAK3, IRAK4, IRF1, IRF3, IRF4, IRF7, IRS1, IRS2, ITCH, ITGAV, ITGB2, JAK1, JAK2, JAK3, JUN, KBTBD7, KDR, KIDINS220, KIT, KLF4, KRAS, KSR1, LAT, LGALS9, LGMN, LRRK2, LTBR, LYN, MADD, MAGED1, MAGI3, MAP2K1, MAP2K2, MAP2K3, MAP2K4, MAP2K5, MAP2K6, MAP2K7, MAP3K1, MAP3K10, MAP3K11, MAP3K12, MAP3K13, MAP3K14, MAP3K2, MAP3K20, MAP3K21, MAP3K3, MAP3K4, MAP3K5, MAP3K6, MAP3K7, MAP3K8, MAP3K9, MAP4K1, MAP4K3, MAP4K4, MAPK1, MAPK10, MAPK13, MAPK14, MAPK3, MAPK4, MAPK7, MAPK8, MAPK8IP1, MAPK8IP2, MAPK8IP3, MAPK9, MAPKAPK2, MAPKAPK3, MARK3, MATK, MDFI, MEN1, MID1, MOS, MST1R, MUL1, MVB12A, MVP, MYC, MYD88, MYOC, NBR1, NCOR1, NEFL, NEK10, NF1, NF2, NFKB1, NFKBIA, NGFR, NHERF1, NLRP12, NOD1, NOD2, NPHS1, NR1D1, NR2C2, NTRK1, NTRK2, NUP62, OPRK1, OPRM1, PAFAH1B1, PAG1, PAK1, PAK3, PBK, PDCD10, PDE6H, PDGFB, PDGFRB, PDPK1, PEA15, PEBP1, PELI1, PELI2, PHB1, PHB2, PHLPP1, PIK3AP1, PIK3C2A, PIK3C3, PIK3CB, PIK3CG, PIK3R1, PIK3R4, PIN1, PINK1, PKN1, PLCG1, PPEF2, PPM1L, PPP2CA, PPP2R1A, PPP5C, PRDX1, PRKAA1, PRKCA, PRKCD, PRKCE, PRKCZ, PRKN, PRMT1, PRMT5, PSEN1, PSMA1, PSMA2, PSMA3, PSMA4, PSMA5, PSMA7, PSMB1, PSMB10, PSMB2, PSMB3, PSMB4, PSMB5, PSMB7, PSMB8, PSMB9, PSMC1, PSMC2, PSMC3, PSMC4, PSMC5, PSMC6, PSMD1, PSMD10, PSMD11, PSMD12, PSMD13, PSMD14, PSMD2, PSMD3, PSMD4, PSMD5, PSMD6, PSMD7, PSMD8, PSMD9, PSME1, PSME3, PSME4, PSMF1, PTEN, PTK2, PTK2B, PTPN11, PTPN2, PTPN22, PTPN6, PTPRA, PTPRJ, PTPRR, PXN, PYCARD, RAB7A, RAF1, RANBP9, RAP1A, RAP1B, RAPGEF1, RAPGEF2, RASA1, RASAL2, RASGRP3, RASSF2, RBM4, RBPJ, RBX1, REPS2, RET, RGS14, RGS2, RGS3, RIPK1, RIPK2, RNF115, RNF126, RNF41, ROR2, ROS1, RPS27A, RPS3, RPS6KA3, RPS6KA5, SACK1B, SASH1, SERPINB3, SH3GL2, SH3KBP1, SH3RF1, SHANK3, SHC1, SHKBP1, SIRT3, SKP1, SMAD1, SMPD1, SOCS4, SOCS5, SOD1, SORBS3, SOS1, SOX2, SPRED1, SPRED2, SPRY2, SPRY4, SPTA1, SPTAN1, SPTBN1, SRC, STAM, STK25, STK3, STK38, STK40, STUB1, SYK, TAB1, TAB2, TAB3, TANK, TAOK1, TAOK2, TAOK3, TBC1D10C, TBK1, TEK, TGFB1, TGFB2, TGFBR1, TIAM1, TICAM1, TICAM2, TIMP2, TIRAP, TLR3, TNF, TNFAIP3, TNFRSF11A, TNFRSF1B, TNFRSF25, TNFRSF4, TNIK, TNIP1, TNIP2, TP73, TPD52L1, TPR, TRAF2, TRAF3, TRAF4, TRAF6, TRIB3, TRIM5, TRPV4, TSG101, TYRO3, UBE2D1, UBE2D2, UBE2D3, UBQLN1, UCHL1, USP8, VEGFA, VRK2, WWC1, YWHAB, ZC3H12A, ZGPAT, ZMYND11, ZNF622, ZNF675
